Gene lists read by software from the paper's tables and supplementary files (Rummagene). Names were converted to human gene symbols, whatever the organism studied; row order is not kept.

Genes (5): CD33, MEF2C, NME8, PTK2B, TREM1
Column: nihms720751.nxml--Locus
Caption: correlation between the TREM1 susceptibility allele rs6910730G and reduced TREM1 surface expression (zjoint=−4.05, pjoint=5.02×10−5; **Table 1**)  Summary of top pQTL effectsaCD33TREM1PTK2BNME8SLC24A4/RIN3MEF2C

Paper: PMC4682915
